Gene lists read by software from the paper's tables and supplementary files (Rummagene). Names were converted to human gene symbols, whatever the organism studied; row order is not kept.

Genes (8): ADRB2 CDH1 GNRHR IGF2 INSR LHB MMP13 PRL
Column: emerg-6-e40.nxml--Unnamed_0
Caption: four up-regulated and five down-regulated genes were detected via network analysis and listed in **table 1**  List of central genes (hub-bottleneck nodes) of the main connected component (only including query genes)GNRHRPRLADRB2LHBAMCF-IICDH1MMP-13INSRIGF2

Paper: PMC6289159
